Paper: PMC3923845
Source: Rummagene, which extracts columns of genes from supplementary tables. Genes are given as human symbols even where the study used another organism, and not in the table's order.

Column: NIHMS549945-supplement-2.xlsx-qPCR_primers-QPCR_PRIMERS
Caption: an ABI-Prism 7700 sequence detector (Applied Biosystems, Foster City, CA). Primers are listed in **Supplemental Table 1**
Genes (12): ACTB, AXIN2, CTNNB1, WLS, WNT1, WNT10A, WNT16, WNT3, WNT3A, WNT4, WNT5A, WNT7B

Column: NIHMS549945-supplement-3.xlsx-RNAi-RNAi_SEQUENCES
Caption: backbone were purchased from Open Biosystems (Lafayette, CO). All RNAi sequences are listed in **Supplemental Table 2**
Genes (9): CTNNB1, WLS, WNT10A, WNT16, WNT3, WNT3A, WNT4, WNT5A, WNT7B
